Gene lists read by software from the paper's tables and supplementary files (Rummagene). Names were converted to human gene symbols, whatever the organism studied; row order is not kept.

Genes (8): AXIN2, CXCR4, DKK1, FOXA2, NANOG, SOX17, SOX7, TBP
Column: pone.0145389.s006.docx-0-Target_gene
Caption: III Ultra-FastSYBR Green master mix (Agilent) in 10μl reactions. Primer sequences are listed in **S2 Table**  Sequence of the qPCR primers used in this study.(DOCX)  Click here for additional data file

Genes (8): ANXA1, DACT1, HES1, OGFRL1, POU5F1, POU5F1B, SOX2, TTC39C
Column: pone.0145389.s009.docx-0-Ensembl_gene_ID
Caption: to cells cultured and differentiated on Fn (the data is summarised in S4 and **S5**)  Top 10 up- a) and down-regulated (b) genes in cells DE differentiated on Col1 substrate compared to on Fn substrate, analysed by a gene expression microarray.The gene expression analysis on indicated that the expression of several genes in cells differentiated on Col1 substrates where significant up- or down-regulated compared to in cells differentiated on Fn substrates. BH: Benjamini-Hochberg corrected P-values.(DOCX)  Click here for additional data file

Genes (9): ANXA2, DACT1, DACT2, HES1, OGFRL1, POU5F1, POU5F1B, SOX2, TTC39C
Column: pone.0145389.s009.docx-0-Gene__name

Genes (9): ADAMTS9, COL8A1, HP, HPR, MYL11, MYL4, MYL7, NOS2, NPPA
Column: pone.0145389.s009.docx-1-Ensembl_gene_ID; pone.0145389.s009.docx-1-Gene__name

Paper: PMC4694921
